Gene lists read by software from the paper's tables and supplementary files (Rummagene). Names were converted to human gene symbols, whatever the organism studied; row order is not kept.

Genes (7): APCDD1, EIF3I, HGS, NUDC, POLRMT, TIE1, TSC2
Column: gm122.nxml--Unnamed_0
Caption: previously with cachexia in humans or animal models. Notably, FOXO transcription factors and the E**3**  Genes correlating with weight lossGeneAPCDD1CAMk2BEIF3IHGSNUDCPOLRMTTIE1TSC2

Genes (76): ABCF2, ACKR3, AKAP8L, ALAS1, APCDD1, APEH, BCL6, C11orf68, CAMK2B, CFAP70, CLPTM1, CORO6, CSNK2B, CTSA, CTSZ, DAP3, DAPK3, DCPS, DCTN3, DCXR, DHTKD1, DNPEP, DNTTIP1, EDF1, EIF3I, EIF4EBP3, EMD, FLYWCH1, GCDH, GPS1, GSTP1, HGS, HHATL, HYLS1, IMP4, INTS4, KLHL40, LAMTOR1, LDLRAD4, LY6G5B, MCAT, MCM7, MT1E, NDUFS5, NUDC, NUP160, P4HB, PCYT2, PGS1, POLRMT, POP5, PRMT5, PRODH, PRPF31, PSPC1, PYCR2, RAPGEF1, RBM28, RFC2, RPA2, RPUSD3, SGK1, TAF12, TFRC, TIE1, TRAPPC2L, TRAPPC3, TRMT1, TSC2, TTC17, VWF, WARS1, WASHC1, YIF1A, ZER1, ZSCAN18
Column: gm122-S2.xls-wgtLossCorrGenes-Unnamed_1
Caption: then identified genes that varied with percentage weight loss using the quantitative SAM methodology [**2**]  Additional file 2Genes associated with weight loss or systemic inflammation in cancer cachexia  Click here for file

Genes (103): ADAM19, ADGRA3, ALAS1, ANK1, ANK2, ASB8, ATAD2, BLTP3A, BTAF1, C18orf21, CASQ1, CCDC86, CENPQ, CNOT10, CREM, CTNS, CXCL12, CYP4B1, DAP3, DCP1A, DDX21, DPY30, DYNC2LI1, EEF1A2, EHD4, EIF2A, EIF2B2, EIF3E, EIF3M, EMC3, EPB41L5, FAM107A, FAM120B, FOXO1, GABARAPL1, GCLM, GNPAT, GTF2A2, HEBP1, HMGB2, HMOX1, HSPA14, ICA1, IFIT1, ITSN2, KDM4C, LIMCH1, LPIN1, MAP3K2, MCM7, MEF2C, MNAT1, MPHOSPH10, MSH3, MSS51, MTMR10, MYBPC2, NDRG3, NFIL3, NREP, OSBPL3, OSER1, PAPSS1, PDSS2, PHIP, PKM, PLCD3, PLIN2, PPP1R3C, PRMT5, PRRC1, PSMG1, PSMG4, PTCH1, PTPN3, RAB3GAP2, RAD50, RASL10B, REPS1, RETREG1, RIOX2, RPP21, SESTD1, SGCD, SLBP, SLC25A27, SPSB1, SYPL2, TCEAL8, TEX30, TIMM9, TMTC1, TPM1, TXNL1, UBE2E1, UNC50, USP13, UTP4, WDR74, XPC, ZNF197, ZNF302, ZNF547
Column: gm122-S2.xls-CRPCorrGenes-Unnamed_1

Paper: PMC2829926
